Source: Rummagene, which extracts columns of genes from supplementary tables. Genes are given as human symbols even where the study used another organism, and not in the table's order.

Genes (10): ACTB, ATP7B, CCND1, CDH5, CRB3, NPHP4, PRKCZ, RAP2B, TJAP1, TRAF4
Column: fimmu-15-1415475.nxml-Table_2-Gene_Name

Genes (14): C1QTNF5, CLDN14, CLDN18, CLDN2, CLDN20, CLDN22, CLDN24, CLDN25, CLDN6, CLDN9, FRMPD2, IGSF5, ILDR2, LIM2
Column: DataSheet1.pdf-2-Gene

Genes (52): ACTB, ADCYAP1R1, APC, ARHGEF2, ATP7B, CCDC85C, CCND1, CDH5, CGNL1, CLDN1, CLDN10, CLDN17, CLDN4, CLDN5, CRB3, CTNNB1, CXADR, EPB41L4B, EPCAM, EPHA2, ESAM, FZD5, ILDR1, JAM2, JAM3, LIN7C, MICALL2, MXRA8, NPHP1, NPHP4, OCLN, PARD3, PARD3B, PARD6A, PDCD6IP, PLXDC1, POF1B, POPDC1, PRKCI, PRKCZ, RAP2B, RAP2C, RAPGEF2, RIGI, RPGRIP1L, SAPCD2, SHROOM2, TJAP1, TJP2, TJP3, TRAF4, USP53
Column: DataSheet1.pdf-3-Gene

Genes (53): AFDN, AMOT, AMOTL1, ANK3, AOC1, ASH1L, CDK4, CGN, CLDN11, CLDN12, CLDN15, CLDN16, CLDN19, CLDN23, CLDN3, CLDN7, CLDN8, CLMP, CNTNAP1, CYTH1, CYTH2, DLG1, ECT2, EPPK1, F11R, GJA1, JAML, LIN7A, LIN7B, LSR, MAGI2, MAGI3, MAPK15, MARVELD2, MPDZ, MPP7, MTDH, OCEL1, PALS1, PARD6B, PARD6G, PMP22, RAB13, SH3BP1, STRN, SYMPK, SYNPO, TBCD, TGFBR1, TJP1, VAPA, VASP, WNK3
Column: DataSheet1.pdf-4-WNK4

Genes (11): AMOTL2, ARHGAP17, CYTH3, DLG3, FRMD4A, FRMD4B, MAGI1, MARVELD3, NFASC, PATJ, UBN1
Column: DataSheet1.pdf-5-SIPA1L3; DataSheet1.pdf-11-DLG1

Genes (50): ACTB, ADCYAP1R1, AOC1, APC, ARHGEF2, ATP7B, CCDC85C, CCND1, CDH5, CGNL1, CLDN1, CLDN10, CLDN4, CLDN5, CRB3, CTNNB1, CXADR, EPB41L4B, ESAM, F11R, FZD5, ILDR1, JAM2, JAM3, LIN7C, NPHP1, NPHP4, OCLN, PARD3, PARD3B, PARD6A, PARD6B, PDCD6IP, PLXDC1, POF1B, POPDC1, PRKCI, RAP2B, RAP2C, RAPGEF2, RPGRIP1L, SAPCD2, SHROOM2, TGFBR1, TJAP1, TJP2, TJP3, TRAF4, USP53, VAPA
Column: DataSheet1.pdf-6-Gene

Genes (53): AFDN, AMOT, AMOTL1, ASH1L, CDK4, CGN, CLDN11, CLDN12, CLDN16, CLDN17, CLDN19, CLDN23, CLDN3, CLDN7, CLDN8, CLMP, CNTNAP1, CYTH1, CYTH2, ECT2, EPCAM, EPHA2, EPPK1, GJA1, JAML, LIN7A, LIN7B, LSR, MAGI1, MAGI2, MAGI3, MAPK15, MARVELD2, MICALL2, MPDZ, MPP7, MTDH, MXRA8, OCEL1, PALS1, PARD6G, PMP22, PRKCZ, RAB13, RIGI, STRN, SYMPK, SYNPO, TBCD, TJP1, VASP, WNK3, WNK4
Column: DataSheet1.pdf-7-CLDN15

Genes (13): ANK3, ARHGAP17, CYTH3, DLG1, DLG3, FRMD4A, FRMD4B, MARVELD3, NFASC, PATJ, SH3BP1, SIPA1L3, UBN1
Column: DataSheet1.pdf-8-AMOTL2

Genes (52): ACTB, ADCYAP1R1, APC, ARHGEF2, ATP7B, CCDC85C, CCND1, CDH5, CGNL1, CLDN1, CLDN17, CLDN4, CLDN5, CRB3, CTNNB1, CXADR, EPB41L4B, EPCAM, EPHA2, ESAM, FZD5, ILDR1, JAM2, JAM3, LIN7C, MAGI2, MICALL2, MXRA8, NPHP1, NPHP4, OCLN, PARD3, PARD6A, PDCD6IP, PLXDC1, POF1B, POPDC1, PRKCI, PRKCZ, RAP2B, RAP2C, RAPGEF2, RIGI, RPGRIP1L, SAPCD2, SH3BP1, SHROOM2, TJAP1, TJP2, TJP3, TRAF4, USP53
Column: DataSheet1.pdf-9-Gene

Genes (53): AFDN, AMOT, AMOTL1, ANK3, AOC1, ASH1L, CDK4, CGN, CLDN11, CLDN12, CLDN15, CLDN16, CLDN19, CLDN23, CLDN3, CLDN7, CLDN8, CLMP, CNTNAP1, CYTH1, CYTH2, ECT2, EPPK1, F11R, GJA1, JAML, LIN7A, LIN7B, LSR, MAGI3, MAPK15, MARVELD2, MPDZ, MPP7, MTDH, OCEL1, PALS1, PARD3B, PARD6B, PARD6G, PMP22, RAB13, SIPA1L3, STRN, SYMPK, SYNPO, TBCD, TGFBR1, TJP1, VAPA, VASP, WNK3, WNK4
Column: DataSheet1.pdf-10-CLDN10

Genes (6): IL13, IL17A, IL17F, IL2, IL31, IL4
Column: DataSheet1.pdf-12-Gene

Genes (45): AMOT, ANK3, ARHGAP17, CCDC85C, CDH5, CLDN10, CLDN19, CLDN23, CLDN5, CLMP, CXADR, CYTH1, CYTH3, EPB41L4B, EPHA2, ESAM, FRMD4B, FZD5, ILDR1, JAM3, LIN7B, LSR, MAPK15, MARVELD3, MPP7, MXRA8, NPHP4, OCEL1, OCLN, PALS1, PARD3, PARD3B, PARD6A, PARD6B, POPDC1, RAB13, RAPGEF2, SH3BP1, STRN, SYMPK, SYNPO, TBCD, TJAP1, TRAF4, WNK4
Column: DataSheet1.pdf-14-TJ_Genes

Genes (45): ACTB, ADCYAP1R1, AMOT, AOC1, ARHGAP17, CCND1, CLDN1, CLDN10, CLDN11, CLDN16, CLDN4, CLDN5, CLDN7, CLMP, CNTNAP1, CXADR, CYTH3, DLG3, ECT2, EPB41L4B, EPCAM, ESAM, FRMD4A, JAM2, JAM3, JAML, LIN7A, LIN7B, LSR, MAPK15, MXRA8, NFASC, OCEL1, PARD3, PARD6G, PATJ, POPDC1, PRKCI, RIGI, SH3BP1, SIPA1L3, SYNPO, TBCD, WNK3, WNK4
Column: DataSheet1.pdf-14-TJ_Gene

Genes (49): ACTB, AFDN, AMOTL1, AOC1, APC, ARHGEF2, ASH1L, ATP7B, CGN, CGNL1, CLDN1, CLDN11, CLDN12, CLDN15, CLDN16, CLDN17, CLDN3, CLDN4, CLDN7, CLDN8, CNTNAP1, CYTH2, DLG1, DLG3, ECT2, EPCAM, EPPK1, GJA1, JAM2, JAML, LIN7C, MAGI1, MAGI2, MAGI3, MARVELD2, MICALL2, NFASC, NPHP1, PATJ, RIGI, SAPCD2, SHROOM2, TGFBR1, TJP2, TJP3, UBN1, VAPA, VASP, WNK3
Column: DataSheet1.pdf-15-F11R

Genes (49): AFDN, AMOTL1, ARHGEF2, ASH1L, ATP7B, CCDC85C, CDH5, CDK4, CLDN12, CLDN15, CLDN19, CLDN23, CLDN3, CLDN8, CYTH1, CYTH2, EPPK1, F11R, FRMD4B, MAGI2, MAGI3, MARVELD2, MICALL2, MPP7, NPHP1, NPHP4, OCLN, PARD3B, PARD6A, PARD6B, PDCD6IP, PMP22, PRKCZ, RAB13, RAP2B, RAPGEF2, RPGRIP1L, SAPCD2, SHROOM2, STRN, SYMPK, TGFBR1, TJAP1, TJP2, TJP3, TRAF4, UBN1, USP53, VASP
Column: DataSheet1.pdf-15-ILDR1

Genes (32): ADCYAP1R1, AMOTL2, CCND1, CDK4, CRB3, CTNNB1, CXCL8, EGF, FRMD4A, IL10, IL18, IL33, IL6, LIN7A, MMP9, MPDZ, MTDH, PARD6G, PDCD6IP, PLXDC1, PMP22, POF1B, PRKCI, RAP2B, RAP2C, RPGRIP1L, SIPA1L3, SMAD4, TJP1, TNF, USP53, VEGFA
Column: DataSheet1.pdf-16-PRKCZ

Genes (32): AMOTL2, ANK3, APC, CGN, CGNL1, CLDN17, CRB3, CTNNB1, CXCL8, EGF, EPHA2, FZD5, GJA1, IL10, IL18, IL33, IL6, LIN7C, MAGI1, MARVELD3, MMP9, MPDZ, MTDH, PALS1, PLXDC1, POF1B, RAP2C, SMAD4, TJP1, TNF, VAPA, VEGFA
Column: DataSheet1.pdf-16-DLG1

Genes (43): ADCYAP1R1, AMOT, ANK3, AOC1, ARHGAP17, ARHGEF2, CCND1, CDH5, CGNL1, CLDN11, CLDN15, CLDN19, CLDN3, CLDN5, CLDN7, CNTNAP1, EPHA2, FRMD4B, ILDR1, JAML, LIN7B, MAGI1, MAPK15, MARVELD2, MICALL2, MPP7, MTDH, NPHP4, PARD3, PATJ, POPDC1, RAP2B, RAP2C, SH3BP1, SHROOM2, SYNPO, TJAP1, TJP2, TJP3, TRAF4, UBN1, USP53, WNK3
Column: DataSheet1.pdf-17-Unnamed_0

Genes (43): AMOT, AMOTL2, ARHGAP17, CCDC85C, CDK4, CGN, CLDN15, CLDN17, CLDN3, CLDN5, CLMP, CNTNAP1, CXADR, CYTH1, CYTH2, EPCAM, ESAM, FRMD4B, FZD5, JAM3, LIN7B, LSR, MAPK15, MPDZ, MXRA8, NFASC, OCEL1, PARD6A, PARD6B, PATJ, PLXDC1, PMP22, POF1B, POPDC1, PRKCZ, RAB13, RIGI, SAPCD2, SH3BP1, SIPA1L3, SYMPK, TBCD, VASP
Column: DataSheet1.pdf-17-Unnamed_1

Genes (49): ACTB, AMOTL1, AMOTL2, APC, ASH1L, CDK4, CGN, CLDN10, CLDN12, CLDN16, CLDN23, CLDN4, CLDN8, CXADR, CYTH3, DLG1, DLG3, EPB41L4B, EPPK1, F11R, FRMD4A, FZD5, GJA1, JAM2, JAM3, LIN7A, LIN7C, LSR, MAGI2, MAGI3, MARVELD3, MXRA8, NPHP1, OCEL1, OCLN, PARD6A, PARD6B, PARD6G, PDCD6IP, PLXDC1, PMP22, POF1B, PRKCI, RAB13, RAPGEF2, RIGI, RPGRIP1L, STRN, SYMPK
Column: DataSheet1.pdf-18-PRKCZ

Genes (49): ACTB, AFDN, AOC1, ARHGEF2, ATP7B, CCND1, CDH5, CGNL1, CLDN1, CLDN10, CLDN11, CLDN12, CLDN16, CLDN23, CLDN4, CLDN7, CLDN8, CRB3, CTNNB1, CYTH3, ECT2, EPB41L4B, EPPK1, GJA1, ILDR1, JAM2, JAML, LIN7C, MAGI2, MARVELD2, MARVELD3, NPHP1, PALS1, PARD3, PARD3B, PDCD6IP, PRKCI, RPGRIP1L, STRN, SYNPO, TGFBR1, TJAP1, TJP1, TJP2, TJP3, TRAF4, UBN1, WNK3, WNK4
Column: DataSheet1.pdf-18-ASH1L

Genes (24): AFDN, ATP7B, CCDC85C, CLDN1, CLDN17, CLMP, CRB3, CTNNB1, CYTH1, CYTH2, ECT2, EPCAM, ESAM, MPDZ, NFASC, PALS1, PARD3B, SAPCD2, SIPA1L3, TGFBR1, TJP1, VAPA, VASP, WNK4
Column: DataSheet1.pdf-19-TBCD

Genes (24): ADCYAP1R1, AMOTL1, ANK3, APC, CLDN19, DLG1, DLG3, EPHA2, F11R, FRMD4A, LIN7A, MAGI1, MAGI3, MICALL2, MPP7, MTDH, NPHP4, OCLN, PARD6G, RAP2B, RAP2C, RAPGEF2, USP53, VAPA
Column: DataSheet1.pdf-19-SHROOM2

Paper: PMC11576434
